Paper: PMC6755993
Source: Rummagene, which extracts columns of genes from supplementary tables. Genes are given as human symbols even where the study used another organism, and not in the table's order.

Column: 41388_2018_577_MOESM11_ESM.docx-0-Unnamed_5
Caption: for microarrays algorithm [13] to distinguish the mesenchymal subtype from the others (Supplementary Table **S2**)  Supplementary Table S2
Genes (9): COL1A2, COL3A1, COL5A2, COL6A3, CTSK, FBN1, LUM, SNAI2, SPARC
